Source: Rummagene, which extracts columns of genes from supplementary tables. Genes are given as human symbols even where the study used another organism, and not in the table's order.

Genes (899): PSAPL1 TNFAIP2 BIRC5 EXOSC10 C9orf50 STK11 SSTR2 HSF2BP TTYH2 BHLHE23 KLF6 TMC6 PUM2 GRIN3B SRSF2 CEP57 TNP1 ATXN10 SNRNP40 CBFA2T3 SLC38A10 LINGO1 CA6 EXOC3L4 NFKBIE ICE2 IPO9 SGPL1 RPTOR ACBD3 NFE2L2 KRTAP12-1 RPS24 PKNOX1 SCARB1 IRX3 GTPBP2 ZNF236 COX4I1 TCL1A CDH23 NCAM1 STK39 NPTX1 SHISA4 CDK18 JAZF1 TNNT2 ERI1 ZDHHC7 CKS2 RIBC2 TLE6 RPL4 CALML4 MBOAT2 YY1 PRLH INF2 RNF166 MRM2 PLPBP LRRC74A MRPS23 HSP90AB1 IGSF21 RMDN2 HMG20A PPA1 SMARCD3 TIMM17A AATF CENPF SORCS2 MRPS27 ERGIC1 FOXF1 NTNG2 EIF3B TSEN15 RARS1 DLG5 TMEM235 MTX2 KCNC4 GSE1 TLCD4 RAB4A LMOD1 WDR4 DIDO1 IGFN1 ATP5F1E MYL10 EEFSEC C5orf47 CD300C LRRFIP1 TMEM242 ARHGAP29 METTL23 MROH5 CRAT SFRP1 CARD9 RYBP ZCCHC17 CYP11A1 CALM2 HTR3B AP3D1 SEC14L1 USP10 TK1 IER5L NUAK2 NEURL1B PRELID3B RAE1 ASAP2 PXDC1 DSCAML1 GPR146 CCDC85C ABCA4 CNN2 SRM NUP50 ADAMTSL2 AIFM2 NECTIN1 MAFK FOXF2 CCND1 NFIB TAF1B PRCD DELE1 DIS3L YIPF1 SPO11 GOLGA6A MFRP RPS27L CCNK MYMK C14orf180 KRTAP10-9 SPATA2 PDGFB TNRC6C RBM20 FYN CLDN23 MCFD2 WNT4 ST3GAL4 CIMIP1 USH2A TAC4 ARL4C EIF5A2 ERCC6L2 NSG2 THY1 USP20 SPRY4 JMJD6 NTSR1 CREB1 TASOR OAF PLPP7 TREM1 LIMCH1 DSTYK PHOX2B RHOU TADA2B CYP1B1 LTO1 SMC3 ROCK2 U2AF1 TMEM9 SMNDC1 SNRPE MFSD11 MXI1 ARHGEF12 CD2 RSPH9 TYSND1 TP73 IGFBP2 DOT1L FGF4 PTTG1IP DRC5 CHN2 COL18A1 PTGFRN STPG4 UAP1 MGAT5B FOXC2 SLC9A8 CDPF1 PTBP1 RTL6 ERLIN2 INHBB ARHGAP26 SLX9 TEAD4 GSTM3 CPVL SNX11 RBFOX2 PPFIA4 MARK3 IRF2BP2 ELANE NEUROG1 KRTAP10-12 GNA12 FXYD6 TOGARAM2 GPR20 ANXA2 RNF187 CORO2B DLEU7 POU2F3 NFIA KCNT1 TOR1B NTSR2 NRCAM IGFBPL1 BMP7 CIRBP SOX4 LRRC15 SLC45A4 WDR5 COL5A1 PRDM11 IGSF3 MED16 ADAMTS9 MAML3 TMPRSS13 TNNI1 MTMR2 GRHL1 FOXC1 TRIM29 HPCAL1 CZIB ADAM17 BEGAIN MTHFD1L SMARCAL1 RBM34 KRTAP10-11 GCLM SLC29A3 EBLN2 PRKAG2 SLC45A1 FXYD2 NUB1 RXRA TMEM81 KIDINS220 WRAP73 RHOB BSX SH3PXD2B SEC61A1 RRP1B CIBAR2 PDGFA MND1 GNG12 SEC16A LBX1 TBC1D2B TSPEAR SH3TC1 SETD7 TMCC2 CPEB4 PKP1 DAPK1 GNPDA1 APOL4 KLHDC7A ABCD3 NEDD4L NDFIP1 SH3BP4 SHC3 TMEM179 CACNA1S CCDC33 DRC11 TLE2 ZBP1 CPSF3 SLC2A7 ACTL8 PLD1 TREML4 CCBE1 FCN2 FAM50B DYNLL2 COL1A1 MYH9 TMEM63B POLR3A BPHL MICALL2 IAH1 PPARA MLPH ALG14 CTIF EME1 FLI1 CELA3A PHF21B IQCE SECISBP2 GID8 PTPN7 NOTCH1 FAM163B LRRC73 TARBP1 RNF14 PGPEP1L ALDH1B1 KCNG3 PEAK1 ELFN1 PTPN14 SMAD6 RRP1 CLDN25 PKDREJ PARK7 SLC1A7 EIF4E3 EMC8 ZBTB40 TMEM184A FAM43A ARHGAP32 DBH SEMA7A FKBP4 MYCN ZWILCH TMC8 GINS4 SLCO4A1 TPM1 PLPPR3 APOL2 PMEPA1 MAP2K1 NTMT1 HTR3A IGFBP5 BRAT1 NFASC C1QB BMPR1B ALX3 BCL11B MEGF6 TP53AIP1 APH1B SNAI3 PDZD7 PRRX2 CTU2 SCOC UMODL1 SULF2 COLGALT2 ANGPTL7 PUM1 TP53I11 SLC25A47 SMAD2 TLE3 SPDYA CYP46A1 LRRC49 MN1 TRMT44 AFTPH SNAPC5 CNN3 USP2 TMEM212 PDXK SEMA4D DICER1 PSMD6 YWHAQ B4GALT5 PML GLI2 SEMA4G CPN2 TMEM151B SLC6A17 DNAI2 CACFD1 SYNM CPT2 NDUFV3 UNC5B PRTN3 THADA CDC42EP4 TCF7L2 RORA RERE LACTB ENO1 BRI3BP PRKAR1B BLK FAM174C GPR157 LZTS2 ADAP1 HTRA3 RNPEP NCOR2 MCAM SUN1 ABCF2 TUBB2A MED27 FBXO31 GPR27 PAX2 TRIL PIK3C2B BRD3 TMEM44 FCN1 LRRC59 PITPNB C9orf78 MRPL27 ENTR1 DUSP5 SESN3 STRA6 TEPSIN APOL1 AKAP1 PRR5-ARHGAP8 ASB6 KAZALD1 RBM38 VAV2 ID2 ANGEL1 DCTN6 ZFP36L2 AUTS2 SHISAL1 GP5 PDE9A ZNF608 GPAT4 COL6A3 DDR2 EFNA5 AKT1 SNAPC4 LOXL1 CD300LD ATP13A3 TRMU TLX1 KRTAP10-10 ZNF532 SLC19A1 ENDOV RAB17 MAP1LC3B EVL MRPL43 FAM76B PTK2 CSRP1 CARD14 ELF3 PSMG4 LSG1 AHCYL1 COA6 TMEM92 TEAD1 MGST2 AARS2 CSF1 DHX37 GPSM1 PROK2 APBB2 ABCG1 UNCX COX19 SYNGR2 WDR18 LPIN1 ZW10 QSOX2 KRTAP12-3 SNAI1 THAP10 CDC42EP3 C1QC CBX1 SGCA ADARB1 ARHGEF10 SRSF1 NAV1 CPZ TXN2 UACA KRTAP12-2 WDR86 UCHL1 KLHL36 FBLL1 PCDH12 CFD PER3 ADAMTS14 MAP1LC3B2 FGGY BTBD17 ZNF703 RPL3 CRISPLD2 ACSF2 POLR1C RPL37A SOCS5 ALPK2 TIPIN MFHAS1 ABLIM2 COL9A3 ANP32A TNFRSF9 HHIPL1 DIO1 LARP6 FXYD6-FXYD2 UBTD2 CTCFL TBATA MTNAP1 CYS1 PARVA RBBP5 PLEKHA6 MIXL1 EPHA8 CHPF2 PCDH1 DEGS2 CLN6 CSTB PMPCA MAD1L1 LHX3 PAX7 UBC KBTBD11 TUBE1 CAPN11 GTSE1 HABP2 OLFM1 UBL7 CUEDC1 MSI2 GRP ACOX3 NUDT1 MTA3 SMYD2 CLMP ZDHHC14 UHMK1 SDK2 PKDCC PLXNA4 SOHLH1 RFLNA MXRA7 ARID3A MASP2 FAM78A SLC22A23 EPCAM PPIF PCK1 MALT1 ISLR STOML1 LRP8 KRTAP12-4 CHMP6 AGAP1 CRYGN C1orf226 LMTK1 RIPK1 MAP10 YIPF3 IRF8 ZNF706 SLC2A5 ITGB2 FBLN1 RNF26 REXO4 EPS8L3 ESRRG LGALSL GET4 UBE2G2 RAB8B TTC38 SLC29A1 NTPCR ASCL5 TCFL5 STRIP1 SUMO3 DNTTIP2 CDC42BPB SNX8 CFAP184 INPP5E NDC1 ADAMTS13 MYOG PTP4A3 CRYAA CREB5 MYEOV ADSS1 CHLSN DLX4 SVIL ITGB1BP1 KISS1R PTGES MRPL14 HAAO CELA3B TUBB2B PTPA MRGBP RHEB SLC2A6 CYP2W1 COPS8 PARVG WDR25 TMEM131L TTC7A MTHFSD SLC35B2 TCL1B EML4 TLN2 OGFR SETD3 C1QTNF5 VAPA NDUFAF8 SARDH JARID2 ZFAND2A UBE2U SMAD3 RHBDF2 SYT13 MISP SMC1B IL40 EIF4A3 RNF114 PTCH1 ARHGAP8 NKAIN4 RGMA MAGOH PCBD1 ZBTB7C SLC44A3 HDAC11 KLF11 MYBPH TARDBP TLCD5 AZU1 CASZ1 SEPTIN9 VAMP3 ADORA1 APOL3 LYZL1 PRICKLE2 FEM1B IGF1R VEGFA CNTN2 SFXN3 PRR5 GRHL2 CHST12 USP28 PTCD2 IFFO2 MAD2L1BP CERS6 FAM229B NUP210 RPLP1 CUX1 HES1 R3HDM4 MEGF11 SLC17A9 GRIK4 EML1 VCF1 KIF19 ETS1 RSAD1 C16orf95 RRM2 HS1BP3 PELI1 GPR78 LMAN1 BCAR3 PVALEF POLH NKAIN1 GPR142 CACHD1 LFNG ROR1 DLK1 CBS RPL38 ST6GALNAC1 SLF2 MICAL2 MARCHF4 SPATS1 RUVBL1 BIRC7 FOXL1 RAX FRMD1 SLC25A29 NOL10 INTS1 XPO5 GPER1 RREB1 SIPA1L2 DMRTB1 CD300LB PROX1 CADM1 LCTL CLMB YTHDF1 CELF4 CD82 AFMID HSPG2 TREML2 HSPA8 BRD3OS LAD1 AFDN CPLX4 XYLT2 ZMIZ1 KCNJ1 GPRC5C GINS2 ERRFI1 BAIAP2 DENND3 SEC11C PSMG3 TMEM260 CYGB LZTS1 MRPS18A TRIM2 TRABD2B LHX1 VASH1 FGF19 MDM4 EPHB2 CLGN CCN6 SLC5A9 BCOR DNLZ DNAAF5 VEZF1 SIK1 TOR1A FANCC ODC1 HNRNPA2B1 ATP6V1B2 FGF1 WNT7B C1QA SLC18A1 ISLR2 GADD45G CDC5L ARHGEF3 ARHGEF16 KIAA0930 FAM167A CIROZ ACKR3 PANK3 PRKCH CHAD CPSF4L PHLDA3 SH2D1B KIF26B OXER1 PRMT8 RTL1 CDC42 KLHDC8A GSTM5 PLXNA2 MIDN GADD45A ST6GALNAC2 TSPAN9 RBM15 ALX4 SDC1 UBL4B AFAP1 RAPGEF1 CHI3L1 LEMD1 KCNJ5 TSPAN18 COG1 TPRG1L KIAA0513 CD300A ZFP36L1 LRRN2 ARL8A WARS1 FGF3 PPP1R15B ZNF77 MVB12B POFUT2 F3
Column: 10048_2015_458_MOESM2_ESM.txt--AACS
Caption: active enhancers compared to other approaches [3]. For this study, we started with the 84,30**1**  Genes with the top 5 % highest number of enhancers within a 1-Mb window (500 kb upstream and downstream) of the transcription start site. The genes are listed in alphabetical order along with the number of nearby enhancers. The number of nearby enhancers ranges from 61 to 106. (TXT 14 kb)

Genes (69): CEBPA SF1 E2F3 ZBTB4 NF1 TBX5 SMAD4 MYF6 PAX6 PAX3 CDX1 PPARA SP2 EGR2 IRF3 FOXO3 GATA3 DEAF1 FOXJ1 ESR1 YY1 ZIC1 TBP IRF6 ISL2 CTCF GATA2 GLIS2 SOX13 USF2 MAFA SP100 PAX5 ARID3A SP3 RXRA SOX9 ELF5 ELK1 PAX8 FOXO1 CAD POU5F1 MAFB SRY EGR1 GATA1 SOX2 LEF1 HNF4A ARID5A PBX1 SP1 SPIB SMAD3 CEBPB VDR AR ATF6 ELF1 MYB TTF1 IRF4 IK PAX4 ZIC3 MAX E2F1 ESRRA
Column: 10048_2015_Article_458.nxml--Transcription_factor_name
Caption: include transcription factors and co-factors expressed in the developing brain that have at least **1**  Transcription factors with more than 12 predicted binding motifs found in CEsESR1ELK1ZIC3PAX5DEAF1SP1PAX3MYF6ZIC1SMAD4FOXO1SOX13EGR1MYBGATA1E2F1ATF6TBPISL2YY1PBX1CADCDX1ELF1ELF5IKIRF3SP2PAX4HNF4AIRF4MAFBSOX9ARID3ACTCFPAX6SMAD3CEBPAFOXO3GATA2IRF6FOXJ1PAX8TTF1USF2VDRARCEBPBSPIBE2F3POU5F1SP3ARID5AESRRARXRASP100SRYTBX5GATA3LEF1NF1ZBTB4EGR2PPARAGLIS2MAFAMAXSF1SOX2

Paper: PMC4701781
